Source: Rummagene, which extracts columns of genes from supplementary tables. Genes are given as human symbols even where the study used another organism, and not in the table's order.

Genes (14): ELAVL1, NONO, HNRNPL, KRT80, PCBP2, TAF15, RBMX, DHX9, PTBP1, SRSF1, SON, USP5, PNN, SRSF9
Column: CTM2-10-e241-s009.xlsx-Table_S5-Unnamed_2
Caption: TableS5  Click here for additional data file

Genes (25): HNRNPL, HNRNPA1, SNRNP70, RPL27A, SRSF3, DHX9, SRSF9, DDX5, HNRNPA2B1, SRRM2, SRSF1, RBMX, PCBP2, SRSF6, TAF15, KRT80, RPL7, ELAVL1, PNN, HNRNPK, PTBP1, USP5, MATR3, SON, NONO
Column: CTM2-10-e241-s009.xlsx-Table_S5-Unnamed_12
Caption: TableS5  Click here for additional data file

Genes (18): DHX9, PCBP2, MATR3, USP5, SRSF6, RBMX, ELAVL1, HNRNPC, SRSF1, HNRNPL, RPL7, NONO, KRT80, PTBP1, SRSF9, SON, PNN, TAF15
Column: CTM2-10-e241-s009.xlsx-Table_S5-Unnamed_21
Caption: TableS5  Click here for additional data file

Genes (26): HNRNPC, SRSF3, HNRNPL, HNRNPK, RPL7, SON, PCBP2, NONO, PTBP1, SRSF6, PNN, SRSF1, MATR3, SNRNP70, SRRM2, DDX5, HNRNPA1, KRT80, DHX9, ELAVL1, HNRNPA2B1, SRSF9, USP5, MAGEA3, RBMX, TAF15
Column: CTM2-10-e241-s009.xlsx-Table_S5-Unnamed_22
Caption: TableS5  Click here for additional data file

Genes (45): EIF4A3, CAT, RBMX, RPL7, HNRNPH3, SHROOM3, PNN, SNRNP70, RPL7A, HNRNPA2B1, RALY, PCBP2, MATR3, THRAP3, ELAVL1, YBX1, SON, H2AC17, HNRNPU, EEF1A1, PIP, NONO, HNRNPK, HNRNPA3, HNRNPH1, CCAR2, H1-2, RPL26, HNRNPA1, SPRR1A, TAF15, HNRNPA0, BCLAF1, PTBP1, DDX5, HNRNPC, VIM, RPL31, HNRNPL, RPL23A, MAGEA3, SRRM2, DHX9, H4C1, DSG1
Column: CTM2-10-e241-s010.xls-Sheet2-Unnamed_1
Caption: TableS6  Click here for additional data file

Paper: PMC7744027
